Paper: PMC13593001
Gene lists read by software from the paper's tables and supplementary files (Rummagene). Names were converted to human gene symbols, whatever the organism studied; row order is not kept.

Column: v1.xml-Table_2-Target
Genes (28): MMP9 PTGS2 AGTR1 APP AKT1 CASP3 SRC IL2 HSP90AB1 MPO MAPK8 KDR MMP2 MTOR HSP90AA1 ICAM1 CTSB PPARG PLAU PPARA MAOA ESR1 GSK3B ACE MAPK1 MDM2 NR3C1 CCND1
